Paper: PMC4076307
Gene lists read by software from the paper's tables and supplementary files (Rummagene). Names were converted to human gene symbols, whatever the organism studied; row order is not kept.

Column: pone.0101183.s003.xlsx-Sheet1-Unnamed_14
Caption: for both CRF-400 and CRF-20,000. The details on the top predictors are available as **information S3**  Top predictors based on gene expression and SNP6 integrated random forest model for CCLE data. Two cases are considered: CRF-400 where only 400 genes from the kinome are used in the predictive model (i.e. 400 features for each SNP6 and gene expression dataset) and CRF-20,000 where all the 18,988 gene expression and 21,217 SNP6 features are utilized.(XLSX)  Click here for additional data file
Genes (49): CEACAM6, TMPRSS11E, SACK1B, S100A14, SACK1H, TSTD1, OVOL2, SPINT1, HOXB4, STX2, MARVELD3, LPCAT1, ADGRF5, SH2D3A, CCT6A, TMTC1, KLC3, SOX15, PRRG4, EVPL, KRT16, DSG2, PRSS8, CAPN1, CDH1, EPHA1, RAB25, AXIN2, CDH3, KRT6A, EGFR, MAL2, FGFBP1, ZNF771, KLF5, NLRC4, GJB3, CDS1, ACE2, EPN3, PTPN6, OVOL1, SYTL1, STX19, ADAP1, ITGB6, PAK6, KDF1, IRF6
